Paper: PMC12647157
Gene lists read by software from the paper's tables and supplementary files (Rummagene). Names were converted to human gene symbols, whatever the organism studied; row order is not kept.

Column: 41598_2025_Article_25782.nxml-Table_3-Gene_names
Genes (15): APLF, ART1, CDKN1A, CHMP2B, DCDC2B, DUSP1, FARP2, HSD17B7, KLHL33, KMO, PGF, SIVA1, TEP1, TTC21A, YIPF7

Column: 41598_2025_Article_25782.nxml-Table_4-Gene_symbols
Genes (67): ABHD17B, ANXA1, ANXA6, ARHGEF28, ATRNL1, BTC, BUB1, CCDC159, CCNL2, CEP350, CHD9, CPT1A, CUBN, DDAH1, DUSP5, E2F4, EML4, EPOR, EVA1B, EXD2, FFAR2, GNG4, GPRC5C, GSN, HCN4, HMGB3, IRGQ, KIFC2, KLHDC3, KLHL12, MESD, MFGE8, MYBL2, NCAPH2, NR4A1, PARD3, PARP2, PDHA1, POLK, PPP4R1, RASAL2, RBM8A, RET, RFC1, RNF13, RPSA, SBF2, SDHAF1, SETD5, SETDB1, SF3A2, SLC2A1, SLC35F3, SPOCK2, SYNGAP1, TATDN2, TCEA1, TCF25, TMEM161B, TMOD1, TRMT13, WDR76, XPOT, YES1, ZDHHC7, ZEB2, ZNF746

Column: 41598_2025_Article_25782.nxml-Table_5-Gene_symbol
Genes (140): ADGRB3, ADGRE3, AKAP9, ANKFY1, ANKLE2, ARHGAP30, ATG16L1, AVIL, BAG1, BAIAP2L1, BIRC6, BST1, CAPN5, CCR3, CD177, CD84, CDC27, CDK10, CEP85L, CERK, CFB, CFLAR, CLIP4, CLP1, CLPTM1, CMKLR2, CNDP1, CNST, COL4A3, COLQ, COMMD9, CRABP1, CREBZF, CTSV, CUBN, CXCL11, DERL2, DIMT1, DKC1, DLG1, DNAAF6, DTX2, DUSP16, DUSP8, ECH1, EDEM3, EDF1, EIF4B, ENO2, EP300, F10, FABP1, FAM163A, FGD1, GAL3ST3, GALNT3, GLTPD2, GRAMD2A, HIPK3, HOXC13, HS6ST2, INPP4B, JPH2, KLHDC3, KMT2C, LARP4B, LGI4, LRP5, LRRC59, MAEA, MCCD1, MCRIP1, MED13, MEX3B, MGAT4A, MIDN, MME, MNX1, MRNIP, MTMR1, MVD, NAA10, NDUFA5, NDUFAF5, NKX6-3, NOC4L, NR1I2, NUCB2, NUDT16L1, OTOP2, P3H2, PARVG, PCBP4, PDZRN4, PGC, PI15, PIK3IP1, PPEF2, PPP1R3E, PUS7, RAB1B, RAB39B, RABGGTB, RIN3, RNF146, RNF175, SBSN, SCML4, SENP1, SEPSECS, SH2B1, SPCS1, SUMF2, SUSD2, SYNJ2, TADA3, TAP2, TEAD1, TLE5, TMCC2, TMEM184A, TMEM74, TNS4, TRAPPC4, TRAPPC6A, TRIM59, TRPC3, TSPYL5, U2SURP, UBE4A, VPS13D, VPS26B, VWA1, WDR72, ZFAND4, ZFPM1, ZNF48, ZNF646, ZNF793, ZNF827

Column: 41598_2025_Article_25782.nxml-Table_6-Gene_symbol
Genes (291): A4GNT, ABCA12, ABCB8, ABLIM2, ABTB3, ACADS, ACADVL, ACKR4, ACOT9, ACSBG2, ADGRE1, ADORA2B, ADPRM, AGXT2, ALDH8A1, ANAPC2, ANAPC4, ANGPTL3, APOC2, APOC3, APOH, AQR, ARAP1, ARHGEF1, ARHGEF11, ARL14EP, ATP6V0A4, AURKB, AZIN2, BARX2, BDH1, BIRC6, BMP3, BPGM, C4BPA, CA12, CA4, CA7, CALB1, CASP7, CATSPERG, CCDC85C, CD19, CD320, CD40LG, CD58, CDH19, CDK10, CDSN, CELSR3, CEND1, CERS5, CHP2, CLASP2, CLDN11, CLEC4A, CMKLR2, COLEC11, COP1, CPA3, CREBRF, CRYBB1, CSRNP2, CSRNP3, CTH, CXCL11, CXCL9, CXCR2, CYP2C19, DDX31, DDX3X, DEDD2, DENND1B, DHCR24, DHRS1, DNAH2, DNAJC13, DNASE2, DPEP1, DRD2, EARS2, EDEM3, EIF1, EP400, ERLN, EXTL3, F13B, FABP1, FABP6, FAM117A, FAM180A, FAM217A, FAM221B, FANK1, FAR2, FGD4, GABPB1, GAL3ST3, GAREM1, GBP5, GET4, GIT2, GNG4, GPATCH2L, GPR15, GPR4, GPR68, GRAMD1B, GSTA1, H6PD, HAPLN4, HELZ, HEPACAM, HIP1, HM13, HMGCS2, HOMEZ, HPN, HSD11B2, HTR2B, IFT140, IGFLR1, IGSF6, IKZF2, IL36R, INSIG1, INTS5, KCNT1, KIF1B, KLHDC3, KMT2D, LAMP1, LATS1, LCT, LNX1, LPAR3, LRCOL1, LTA4H, MAP3K13, MAP3K19, MAPK4, MAST3, MATN4, MBOAT1, MCCC2, MCTS1, MED9, MESP2, METTL16, MFGE8, MIX23, MMP12, MOB1B, MPC1, MRGPRF, MYCBPAP, MYH7, MYO5B, NAALADL1, NAALADL2, NCF1, NCF2, NDUFAF2, NINJ2, NIPAL1, NMB, NME5, NMRAL1, NPRL2, NR1H2, NRAP, OAS2, ONECUT2, ORAI2, OSGEP, OTOP2, P2RY13, PARG, PAX4, PCBD2, PCBP4, PCTP, PEX11A, PHLDB3, PIGL, PIGR, PIGX, PIH1D1, PITX1, PKD2L1, PLIN1, PLPP5, PLSCR1, POFUT4, POLR3A, PPARG, PRDM16, PRKX, PROX1, PSORS1C2, PSTPIP1, RAB11FIP3, RAB8B, RBM48, RBP5, RFC1, RIPPLY1, RNF152, RNF4, ROBO1, RPL37, RPRD1B, RPS17, RRP9, RTN3, RTP3, S100G, SAC3D1, SATB2, SCN3A, SDR42E2, SEBOX, SEH1L, SEMA3G, SFR1, SFTPD, SH3RF2, SHBG, SHC4, SHISA4, SLC10A2, SLC10A4, SLC1A1, SLC1A5, SLC27A2, SLC35D3, SLC46A1, SLC51A, SLC51B, SLC5A8, SLC6A3, SLC9A3, SLCO4C1, SLIT1, SMLR1, SMPD3, SOCS7, SPCS1, SPECC1L, SPTBN5, ST3GAL3, STK17A, SUGCT, SV2A, SVIP, SWI5, TAAR1, TATDN2, TCF12, TCFL5, TESK1, TFAP2A, THNSL1, TIMP4, TINAG, TJP2, TM4SF5, TMEM198, TMEM245, TMEM43, TMEM92, TMIGD1, TOX4, TPRKB, TREH, TRIM67, TSEN54, TTYH3, TUBB4A, UBR5, UGT1A4, UNC13B, USP6NL, UVRAG, VEGFB, WDR17, WDR55, WFIKKN2, ZFPL1, ZMIZ2, ZNF688

Column: 41598_2025_Article_25782.nxml-Table_7-Genes_symbol
Genes (157): AASS, ABCC5, ACVR2B, AKAP17A, ALDH8A1, AMFR, ANXA5, ARF3, ARHGEF40, ARPC5, B4GALNT1, BATF2, BGLAP, BLZF1, BPTF, BRD3, BRICD5, CCDC85C, CCNL1, CD226, CDC50B, CDH17, CELF1, CEP152, CEP76, CFHR5, CHML, CLCA2, CLCC1, CLPX, CNDP2, COPB1, CPEB3, CPO, DGKA, DMTF1, DNAH11, DNMBP, DSG1, ECH1, EDEM1, EGFLAM, ERO1A, ERO1B, FAM184A, FCER1A, FLRT3, GAL3ST3, GALNT1, GALNT16, GDA, GIT2, GLTPD2, GOLGA4, GON4L, GPN2, GTPBP2, GULP1, HCN2, HERC5, HSF1, IGSF9, IRAK4, ISLR, ISX, IVNS1ABP, KCNE4, KLHDC3, KLHL7, LDHB, LGALS8, LHFPL6, LLGL2, LPP, LRRTM1, LTBR, LUC7L3, MAN2B1, MAP2K6, MAST4, MCAM, MEMO1, MFAP2, MIF4GD, MPND, MPRIP, MRPL36, MTCL1, MYL4, MYO6, NAIF1, NDUFS7, NFE2L1, NR2F6, NR4A2, NSUN6, NUDT3, PCDH12, PCGF1, PDE6C, PDIA2, PDXDC1, PHEX, PIP4P1, PKP2, POF1B, POLK, PRAF2, PSME1, PTPN3, PTPN4, PXMP4, RCAN3, REG4, RNF167, RPS27, SCARB1, SCFD1, SENP7, SFSWAP, SFTA2, SHISA4, SIRT7, SLC25A30, SLC2A2, SLC35D3, SPAG17, SPAG4, SPINK4, SSH3, SULF2, SWSAP1, TBC1D17, TCHP, TIMM50, TMBIM1, TMEM244, TNFRSF1B, TNFSF9, TRIM14, TRIP13, TSPYL2, TSTD2, TTC32, UBR5, USP54, VPS28, VWA1, WDPCP, WDR55, ZFP57, ZNF274, ZNF331, ZNF513, ZNF592, ZSCAN23, ZSCAN29
